Gene lists read by software from the paper's tables and supplementary files (Rummagene). Names were converted to human gene symbols, whatever the organism studied; row order is not kept.

Genes (12): ADRA1A, CACNA1H, CHST13, EPB41L5, GTF2I, HHIP, HTR1A, PPP1R3B, PRIMA1, PTPRG, RXRA, SPON1
Column: srep16387.nxml--Unnamed_10
Caption: 2.0 Mb on chromosome 8 and between 13.0 and 14.0 Mb on chromosome 12 (**Table 2**)  Results of single- (generalized linear model) and multi- (Bayesian) marker genome-wide association analysis and identified QTL regions for body weight and feed efficiency traits in a commercial Cobb broiler line A population (n = 859)PTPRC, NR5A2GLRX5AGKGPR144, NR5A1, NR6A1SPON1

Paper: PMC4639841
